Paper: PMC5562008
Source: Rummagene, which extracts columns of genes from supplementary tables. Genes are given as human symbols even where the study used another organism, and not in the table's order.

Column: or-38-02-0735.nxml--Gene
Caption: RNA was used as a template for qPCR. The primer sequences are listed in **Table I**  Primers used in this studyCENPUCXCL8RAC1CCND3IL1AIL6IL1BTNFRSF11BPTGS2MAD2L1FN1GAPDH
Genes (12): CXCL8, GAPDH, PTGS2, RAC1, MAD2L1, CCND3, IL1A, IL6, TNFRSF11B, IL1B, CENPU, FN1
